Paper: PMC8012617
Gene lists read by software from the paper's tables and supplementary files (Rummagene). Names were converted to human gene symbols, whatever the organism studied; row order is not kept.

Column: 41598_2021_84995_MOESM1_ESM.docx-3-Genes
Caption: was included while modeling. Models were trained using stepwise cox hazard proportional regression. Model **1**  Supplementary Information
Genes (34): IFT88, ABCC1, LMNB1, TGS1, PCLAF, CEBPZ, GGT5, EIF4E2, DTX3, DEAF1, LILRB3, CEP55, EMC8, VPS41, CCT6A, NTAQ1, EEF1E1, TIMELESS, PCNA, ZMYND11, NUP153, BARD1, CCNB1, CPZ, AACS, FCER1G, CXCL10, TPCN1, KIF11, CHEK1, C8orf33, UCHL5, GGCX, RFC2

Column: 41598_2021_84995_MOESM1_ESM.docx-4-Significant_genes
Caption: was included while modeling. Models were trained using stepwise cox hazard proportional regression. Model **1**  Supplementary Information
Genes (41): NUP153, EEF1E1, CHEK1, DTX3, TIMELESS, UCHL5, ZMYND11, CXCL10, KIF11, EIF4E2, TGS1, CPZ, NTAQ1, GGT5, CEBPZ, EBP, KIF14, FCER1G, RORC, CCNA2, LILRB3, LMNB1, BARD1, DEAF1, CCNE2, IDUA, ZCCHC24, CCNB1, ABCC1, RFC2, VPS41, PCNA, TPCN1, PCLAF, EMC8, AACS, C8orf33, CEP55, CCT6A, IFT88, GGCX

Column: 41598_2021_84995_MOESM1_ESM.docx-7-Gene_Symbol
Caption: was included while modeling. Models were trained using stepwise cox hazard proportional regression. Model **1**  Supplementary Information
Genes (91): MTERF3, VPS13B, ADIPOQ, TPSAB1, ME1, CCNB1, PCLAF, EEF1E1, RORC, NETO2, RFC4, AXL, BUB1B, CHPF, TOP2A, PLK1, RACGAP1, MAD2L1, LYL1, ADM, CENPU, SIPA1, SLIT2, ZNF468, TDG, HIPK2, FBLN5, STK3, BCAN, PLOD2, MLIP, HMMR, PARP3, CPOX, CPSF6, HSPB6, PARG, BTG2, EMC6, GLRX2, RCN2, DPY19L4, CDCA3, CEP55, PRC1, SDS, LARS2, ARMC8, BTBD3, TNFRSF25, CNIH4, KIF20A, CDKN3, LMCD1, MELK, ASPM, ZFP36L2, VRK2, KIF4A, FADD, KIF11, AGO2, ABCC1, RAD54B, TMEM70, LMNB1, EIF4E, DTX3, AP2A2, AACS, GPR27, SLC25A32, DEAF1, AQP1, MRPS17, CACYBP, HLA-DQB1, SMC1A, SEC24A, POLD3, CCL21, GMNN, AGPAT2, LARP4, AURKA, PTPRN2, TBK1, DPP3, LST1, PMM2, GPSM2
